Paper: PMC3895388
Source: Rummagene, which extracts columns of genes from supplementary tables. Genes are given as human symbols even where the study used another organism, and not in the table's order.

Column: not215.nxml--Genes
Caption: of each family using the prediction algorithms of TargetScan, miRDB, PicTar, and MiRtarBase (Table **3**)  Target genes of miR-17/92 clusterTP53INP1MYCNRBL1HLFCRKFGF-5ACVR1BBCL2L11BMPR2CAPRIN1CDC25ACDK6CDKN1ACLYDEGR2JAK1LUZP1MECP2NR4A3SMAD7PTENRB1ATMPDGFRBABL1KRASNCOA1MUM1WNT3BCL3RAF1FGF6APAF1BMP3CTGFMAPK1PPARARAB8BRASGRP1SDC1CCND1TP73MLLPDGFRAUSP6ERBB4KRAS2MCL1BCL9BCAT2NOTCH1RAB23MEF2D
Genes (49): KRAS, FGF6, EGR2, USP6, WNT3, BCAT2, RAB23, PTEN, RB1, NR4A3, NOTCH1, CDKN1A, RBL1, CAPRIN1, KMT2A, CRK, CCN2, TP53INP1, TP73, MECP2, MAPK1, ERBB4, APAF1, BCL2L11, BCL3, MYCN, MCL1, NCOA1, MEF2D, BMP3, BCL9, PDGFRA, CCND1, ACVR1B, ABL1, SDC1, HLF, CDK6, PPARA, JAK1, RASGRP1, RAB8B, ATM, SMAD7, CDC25A, RAF1, BMPR2, LUZP1, PDGFRB
